Paper: PMC11764274
Source: Rummagene, which extracts columns of genes from supplementary tables. Genes are given as human symbols even where the study used another organism, and not in the table's order.

Column: brainsci-15-00043.nxml-Table_3-Gene
Genes (5): DLGAP3, HOXB8, SLC1A1, SLITRK5, SPRED2
